Paper: PMC3380732
Gene lists read by software from the paper's tables and supplementary files (Rummagene). Names were converted to human gene symbols, whatever the organism studied; row order is not kept.

Column: 1477-5956-10-S1-S15.nxml--Node
Caption: samples was larger than that in ER- samples, in a statistically significant way. Table **3**  Selected probability marginals for the cell cycle pathway (6 datasets + Buffa)SMAD3CDKN2BCCND1CDK4TFE3LMO2ELK4SREBF2PAX4NFICSTAT6SREBF1NFIBPPARAhsa-mir-375
Genes (14): CCND1, CDK4, CDKN2B, ELK4, LMO2, NFIB, NFIC, PAX4, PPARA, SMAD3, SREBF1, SREBF2, STAT6, TFE3
